Paper: PMC6372985
Source: Rummagene, which extracts columns of genes from supplementary tables. Genes are given as human symbols even where the study used another organism, and not in the table's order.

Column: js.2018-00043.sd1.docx-0-Gene
Caption: value ≤0.05 by K-S test; only CDC73 remained significant after accounting for multiple testing (**Supplemental Table S1**)  Click here for additional data file
Genes (18): AGFG2, ANKRD55, C20orf203, CDC73, CENPF, DCC, FBN2, FSIP2, MDN1, MEN1, MRTFB, MTCL1, NRAP, PTPN21, RAD50, SLC6A5, TP53, ZNF469

Column: js.2018-00043.sd1.docx-1-Gene_Symbol
Caption: value ≤0.05 by K-S test; only CDC73 remained significant after accounting for multiple testing (**Supplemental Table S1**)  Click here for additional data file
Genes (213): ABL1, ACVR1, ACVR2A, AKT1, ALK, AMER1, APC, AR, ARID1A, ARID1B, ARID2, ASXL1, ATM, ATP1A1, ATR, ATRX, AXIN1, AXIN2, B2M, BAP1, BCL6, BCL9L, BCORL1, BIRC3, BRAF, BRCA1, BRCA2, BTK, CACNA1D, CALR, CARD11, CASP8, CBL, CBLB, CD79B, CDC73, CDH1, CDK12, CDKN2A, CEBPA, CHD4, CIC, CNOT3, COL2A1, CREBBP, CRLF2, CSF3R, CTCF, CTNNB1, CUX1, CXCR4, CYLD, DAXX, DDR2, DDX3X, DICER1, DNM2, DNMT3A, DROSHA, ECT2L, EGFR, EP300, EPAS1, ERBB2, ERBB3, ERBB4, ESR1, ETNK1, EZH2, FAS, FAT1, FAT4, FBXO11, FBXW7, FES, FGFR2, FGFR3, FGFR4, FLT3, FOXA1, FOXL2, GATA1, GATA2, GNA11, GNAQ, GNAS, GRIN2A, H3-3A, H3-3B, H3C2, HIF1A, HNF1A, HRAS, IDH1, IDH2, IKBKB, IL7R, JAK1, JAK2, JAK3, KCNJ5, KDM5C, KDR, KEAP1, KIT, KLF4, KLF6, KMT2D, KRAS, LEF1, LRP1B, LZTR1, MAP2K1, MAP2K2, MAP2K4, MAP3K1, MAPK1, MAX, MED12, MEN1, MET, MLH1, MPL, MSH2, MSH6, MTOR, MYD88, MYOD1, NCOR1, NCOR2, NF1, NF2, NFE2L2, NFKBIE, NOTCH1, NOTCH2, NRAS, NT5C2, PAX5, PBRM1, PDGFRA, PHF6, PHOX2B, PIK3CA, PIK3R1, PLCG1, POLE, POT1, PPM1D, PPP2R1A, PPP6C, PREX2, PRKACA, PRKAR1A, PTCH1, PTEN, PTK6, PTPN11, PTPN13, PTPRB, PTPRC, PTPRT, QKI, RAC1, RAD21, RB1, RBM10, RET, RHOA, RNF43, RPL10, RPL5, SALL4, SDHA, SETBP1, SETD2, SF3B1, SFRP4, SH2B3, SMAD2, SMAD3, SMAD4, SMARCA4, SMO, SPEN, SPOP, SRC, SRSF2, STAG2, STAT3, STAT5B, STK11, TBL1XR1, TBX3, TENT5C, TET2, TGFBR2, TNFRSF14, TP53, TP63, TRAF7, TRRAP, TSC1, TSC2, TSHR, U2AF1, UBR5, USP8, VHL, WT1, XPO1, ZFHX3, ZRSR2

Column: js.2018-00043.sd1.docx-2-Gene
Caption: value ≤0.05 by K-S test; only CDC73 remained significant after accounting for multiple testing (**Supplemental Table S1**)  Click here for additional data file
Genes (40): AKT1, ARID1B, ATM, BCL6, BRAF, BRCA2, BTK, CASP8, CDC73, CNOT3, CTCF, CTNNB1, EP300, ERBB2, ERBB4, FGFR4, FOXA1, FOXL2, GNAS, JAK3, KDM5C, KMT2D, LRP1B, MAP3K1, MEN1, MSH2, NF1, PIK3R1, POT1, PTPN13, PTPRB, SALL4, SETBP1, SF3B1, SMAD3, TBX3, TP53, TSC1, UBR5, ZFHX3

Column: js.2018-00043.nxml--Gene
Caption: value ≤0.05 by K-S test; only CDC73 remained significant after accounting for multiple testing (**Supplemental Table S1**)  Click here for additional data file
Genes (32): AKAP9, ARID1B, ATM, BRAF, BRCA2, CDC73, CENPF, CTNNB1, ERBB4, ERC1, FANCL, GLI3, KDM5C, KIAA1549, LATS2, MEN1, MSH2, NF1, NUP107, POLR2E, POLR2L, PSMC3IP, PTPRB, RAD50, RFC5, SUN2, SYCP2, SYNE1, TP53, TSC1, VCAN, XAB2
